Paper: PMC8260791
Source: Rummagene, which extracts columns of genes from supplementary tables. Genes are given as human symbols even where the study used another organism, and not in the table's order.

Column: 41467_2021_24345_MOESM4_ESM.xlsx-Per-locus-Disease-assoc-Gene
Caption: issue, we focused on the most common musculoskeletal diseases in the world, those affecting joints**1**  Supplementary Data 1
Genes (658): AARD, ABCG1, ACER3, ACSM5, ACTA2, ACTC1, ACTG1, ADAD1, ADAMTSL4, ADD1, ADGRB2, ADO, ADPRH, AFF3, AHCYL2, ALDH7A1, ALOX15, AMBP, AMH, AMOTL1, ANAPC4, ANKRD55, ANKRD6, ANXA3, AP1M2, AP3D1, AQP10, AQR, ARL8B, ARPC1A, ARRB2, ATG4D, ATP23, ATP5MF, ATP5MF-PTCD1, ATP8A2, ATP8B2, AVIL, B3GNT4, B9D2, BAHCC1, BARHL1, BBOX1, BCAP29, BCKDHA, BHLHE40, BMF, BMP2K, BPHL, BPI, BRSK1, BSND, BTNL3, BTNL8, BUD31, C1QL3, C1QTNF6, C2, C20orf173, C2orf69, C9orf153, CA11, CAMK2B, CAPN15, CAVIN2, CBX2, CBX4, CBX8, CCDC116, CCDC33, CCDC91, CCDC92, CCDC97, CCND2, CCR1, CCR3, CCT8, CD27, CD80, CDC37, CDC5L, CDK10, CDK2AP1, CDK4, CDKN2D, CELSR3, CEP250, CEP76, CEP78, CFB, CHADL, CHMP1A, CHN2, CHRM2, CHST3, CIROZ, CLDN23, CLEC18A, COG5, COL11A1, COL16A1, COL1A1, COL27A1, COL7A1, COLEC10, COMMD9, COMP, COPG2, COX6B2, CPLX3, CPNE7, CPSF4, CPSF6, CPVL, CRADD, CRTC1, CSGALNACT1, CSK, CTDP1, CTDSP2, CTTNBP2, CWC27, CXCR4, CYBC1, CYP11A1, CYP1A1, CYP1A2, CYP27B1, CYP2C8, CYSLTR2, DBP, DDX21, DDX31, DDX50, DGAT2, DHX9, DLX5, DLX6, DNAJC6, DNM2, DNMT3A, DOK6, DOT1L, DPEP1, DUS4L, DYNC1I2, ECM1, EDEM1, EEF1AKMT3, EGR2, EHBP1L1, EIF6, ELL, EP300, EPPK1, EQTN, ERBIN, ERG, EXOSC4, EXOSC5, F10, F7, FAM209A, FAM209B, FAM53A, FAM89B, FAS, FBLN7, FBXL16, FDX2, FGF18, FGF21, FGFR3, FGFR4, FHAD1, FIBIN, FILIP1, FKBP8, FOXC2, FOXF1, FOXK2, FOXL1, FSTL5, FTCDNL1, FTO, FUT1, FUT2, FYRD1, GABPB1, GAL, GARIN5B, GCK, GCNT7, GDF15, GDF5, GGCT, GGT6, GK2, GLIS3, GLT8D1, GNL3, GP2, GPD2, GPR22, GRINA, GSDMC, GTF3C4, H1-1, H1-2, H1-4, H1-6, H2AC4, H2AC6, H2AC7, H2AC8, H2BC3, H2BC5, H3C1, H3C2, H3C3, H3C4, H4C1, H4C2, H4C3, H4C4, H4C5, HCRTR1, HECW1, HEXD, HFE, HHIP, HIC1, HIVEP1, HK2, HLA-DQA1, HLA-DRB5, HNRNPUL1, HSPA1A, HSPA1B, HSPBP1, HTR1F, ICAM1, ICAM3, ICAM4, ICAM5, IFRD1, IL11, IL15RA, IL2, IL2RA, IL2RB, IL31, IL5, IL6, IL6R, ILF3, IMPACT, INPP5A, INTS10, IP6K2, IRF1, ISCA1, ISM1, ISOC2, ISYNA1, ITIH1, ITIH3, ITIH4, IZUMO1, IZUMO2, IZUMO4, JAKMIP1, JAZF1, JMJD1C, JMJD8, JPH3, JSRP1, KCNIP4, KCNK7, KCNQ5, KCTD17, KIAA1755, KIF12, KIZ, KLF14, KLF17, KLHL42, KMT5A, KMT5C, KPNA7, KPNB1, KRI1, L3MBTL2, LAPTM5, LBP, LCT, LEPR, LEPROT, LMAN1L, LMX1B, LNPEP, LRIG3, LRRC25, LRRC43, LRRTM4, LSMEM1, LTBP3, LTBR, LTN1, LURAP1L, MAMSTR, MANSC4, MAP2K6, MAP3K11, MAP3K7CL, MAP3K9, MAP6, MAPT, MARCHF9, MASP2, MATN1, MCF2L, MCM6, MCRIP2, MED11, MESD, METAP2, METTL1, METTL26, MINAR1, MKRN2, MKRN2OS, MLXIP, MMP24, MMP24-AS1-EDEM2, MMP24OS, MOB3A, MOCS2, MOGAT2, MON1A, MPHOSPH9, MPI, MS4A12, MS4A13, MS4A14, MS4A4A, MS4A5, MS4A6E, MS4A7, MST1R, MTHFSD, MTMR6, MTRFR, MUSTN1, MYBBP1A, MYH14, MYL7, NAA11, NACA2, NARF, NCALD, NCKIPSD, NCOA3, NDST4, NEK4, NF1, NHLRC4, NISCH, NKAIN1, NKX2-2, NOB1, NOD1, NPL, NPM1, NQO1, NRBP2, NSD1, NT5DC2, NTM, NTN5, NUP58, OAZ1, OCA2, OGFOD3, OPLAH, OR11L1, OR14A16, OR14A2, OR1C1, OR6F1, OR8A1, OR8B12, OR8B8, OSBPL1A, OSBPL7, PANX3, PAQR3, PARP10, PBRM1, PCNX1, PCNX3, PCSK9, PDAP1, PDE4A, PDE4D, PDILT, PDK2, PEF1, PELP1, PFKFB3, PFKFB4, PFKP, PHAX, PHTF1, PIGQ, PITRM1, PLA1A, PLA2G4A, PLEC, PLEKHA7, PLEKHG6, PLEKHJ1, POGK, POGLUT1, PPIL2, PPP1R3B, PPP1R9B, PRICKLE2, PRM1, PRR35, PRR5L, PSAT1, PTCD1, PTER, PTGS2, PTHLH, PTPN2, PTPRG, PUF60, QTRT1, RAB18, RAB40C, RAD21, RAD50, RANGAP1, RAP1A, RAPH1, RASIP1, RAVER1, RBM17, RBM4, RBM4B, RBM6, REEP3, RFLNA, RGS8, RHBDL1, RHOT2, RILPL2, RIMBP3B, RIMBP3C, RIN3, RIOK3, RIPK1, RMI2, RNF32, RPGRIP1L, RPL13, RPL18, RPL28, RPL31, RSBN1, RSPO2, RTF2, RUNX2, RUNX3, RWDD2B, SACK1C, SACK1E, SAMD14, SAPCD1, SBNO1, SCAMP2, SCNN1A, SCRIB, SCUBE1, SCYL1, SDF2L1, SEH1L, SEMA3G, SENP6, SF3A2, SFRP1, SGCA, SH2B3, SH3BP2, SHE, SHISA7, SIPA1, SIPA1L1, SKIC2, SLBP, SLC22A5, SLC26A4, SLC26A6, SLC30A8, SLC35D4, SLC36A4, SLC39A8, SLC40A1, SLC44A2, SLC6A9, SMAD3, SMAD6, SMO, SMTNL2, SNRNP40, SOX6, SP4, SPACA4, SPATA2L, SPATA33, SPATC1, SPCS1, SPHK2, SPMIP10, SPOCK2, SPTBN2, SRBD1, SRCIN1, SREK1IP1, SRM, SRP14, SSBP4, SSTR3, STAB1, STAT1, STAT4, STH, STOX1, STUB1, SUPT3H, TACC3, TADA1, TAPBPL, TARDBP, TARS2, TAS1R2, TBC1D8, TBKBP1, TBX2, TBX21, TBX3, TBX4, TDRD10, TFAP2C, TGFA, TGFB1, TGM2, THSD7B, TIMMDC1, TLNRD1, TMEM129, TMEM132C, TMEM150B, TMEM190, TMEM238, TMEM39A, TMEM51, TMEM61, TMEM87B, TMEM89, TMEM91, TMIGD3, TMPRSS6, TNC, TNFRSF11B, TNFRSF1A, TNFSF11, TNIP2, TNNC1, TOMM7, TOP6BL, TRIM32, TRIM45, TRIM58, TSEN2, TSFM, TSGA13, TSKU, TSPAN17, TSPAN33, TTLL12, TTLL2, TUBB2A, TUT7, TXNDC2, TYK2, UBE2L3, UBE2S, UBXN4, UCN2, UIMC1, ULK3, UMOD, UNC5A, UNC93A, UPF1, UQCC1, UQCC5, UQCRC1, UQCRFS1, USP16, USP50, USP8, UTS2R, UVRAG, VAMP1, VAPA, VPS9D1, VTCN1, WDR24, WDR75, WDR90, WFIKKN1, WIPF3, WSCD2, WWP2, YDJC, YKT6, ZBED8L, ZC3H11B, ZC3H12C, ZC3H7B, ZCCHC14, ZCCHC17, ZCCHC4, ZEB1, ZFP36L1, ZFP62, ZGLP1, ZKSCAN5, ZNF276, ZNF345, ZNF346, ZNF394, ZNF568, ZNF608, ZNF655, ZNF664, ZNF664-RFLNA, ZNF704, ZNF770, ZNF789, ZNF790, ZNF829, ZNF850, ZNRD2

Column: 41467_2021_24345_MOESM4_ESM.xlsx-MODULAR_GENES_DISEASE_LOCI-Gene
Caption: issue, we focused on the most common musculoskeletal diseases in the world, those affecting joints**1**  Supplementary Data 1
Genes (558): AARD, ABCG1, ACER3, ACTA2, ACTC1, ACTG1, ADAMTSL4, ADD1, ADGRB2, AFF3, AHCYL2, ALDH7A1, ALOX15, AMBP, AMH, AMOTL1, ANAPC4, ANKRD55, ANKRD6, ANXA3, AP1M2, AP3D1, AQP10, AQR, ARL8B, ARPC1A, ARRB2, ATG4D, ATP23, ATP5MF, ATP5MF-PTCD1, ATP8B2, AVIL, B3GNT4, B9D2, BAHCC1, BARHL1, BBOX1, BCKDHA, BHLHE40, BMF, BPHL, BPI, BRSK1, BSND, BTNL8, BUD31, C1QTNF6, C2, C20orf173, C2orf69, C9orf153, CA11, CAMK2B, CAPN15, CAVIN2, CBX2, CBX4, CBX8, CCDC116, CCDC33, CCDC91, CCDC92, CCDC97, CCND2, CCT8, CD27, CDC37, CDC5L, CDK10, CDK2AP1, CDK4, CDKN2D, CELSR3, CEP250, CEP76, CEP78, CFB, CHMP1A, CHN2, CHST3, CIROZ, CLDN23, CLEC18A, COL11A1, COL16A1, COL1A1, COL27A1, COL7A1, COLEC10, COMMD9, COMP, COPG2, COX6B2, CPLX3, CPNE7, CPSF4, CPSF6, CPVL, CRADD, CRTC1, CSGALNACT1, CSK, CTDP1, CTDSP2, CTTNBP2, CWC27, CXCR4, CYBC1, CYP11A1, CYP1A1, CYP1A2, CYP27B1, CYSLTR2, DBP, DDX21, DDX31, DDX50, DGAT2, DLX5, DLX6, DNAJC6, DNM2, DNMT3A, DOK6, DOT1L, DPEP1, DYNC1I2, ECM1, EEF1AKMT3, EGR2, EHBP1L1, EIF6, ELL, EP300, EPPK1, EQTN, ERBIN, ERG, EXOSC4, EXOSC5, F10, F7, FAM209B, FAM53A, FAM89B, FAS, FBLN7, FBXL16, FDX2, FGF18, FGF21, FGFR3, FGFR4, FHAD1, FIBIN, FKBP8, FOXC2, FOXF1, FOXK2, FOXL1, FSTL5, FTCDNL1, FTO, FUT1, FUT2, FYRD1, GAL, GARIN5B, GCK, GCNT7, GDF15, GDF5, GGCT, GGT6, GLIS3, GPD2, GPR22, GRINA, GSDMC, GTF3C4, H1-1, H1-2, H1-4, H1-6, H2AC4, H2AC6, H2AC7, H2AC8, H2BC3, H2BC5, H3C1, H3C2, H3C3, H3C4, H4C1, H4C2, H4C3, H4C4, H4C5, HCRTR1, HECW1, HEXD, HFE, HHIP, HIC1, HIVEP1, HK2, HNRNPUL1, HSPA1A, HSPA1B, HSPBP1, HTR1F, ICAM1, ICAM3, ICAM4, ICAM5, IFRD1, IL11, IL2RA, IL2RB, IL31, IL5, IL6, IL6R, ILF3, INPP5A, INTS10, IP6K2, IRF1, ISCA1, ISM1, ISOC2, ISYNA1, IZUMO1, IZUMO4, JAKMIP1, JAZF1, JMJD1C, JMJD8, JPH3, JSRP1, KCNK7, KCNQ5, KIAA1755, KIF12, KIZ, KLF14, KLHL42, KMT5A, KMT5C, KPNA7, KPNB1, KRI1, LAPTM5, LBP, LCT, LMAN1L, LMX1B, LNPEP, LRIG3, LRRC25, LRRC43, LRRTM4, LSMEM1, LTBP3, LTBR, LTN1, LURAP1L, MAMSTR, MANSC4, MAP2K6, MAP3K11, MAP3K7CL, MAP6, MARCHF9, MASP2, MATN1, MCF2L, MCM6, MCRIP2, MED11, MESD, METAP2, METTL1, METTL26, MKRN2, MKRN2OS, MLXIP, MMP24, MMP24-AS1-EDEM2, MMP24OS, MOB3A, MOCS2, MOGAT2, MON1A, MPHOSPH9, MPI, MST1R, MTHFSD, MTRFR, MYBBP1A, MYL7, NACA2, NARF, NCALD, NCKIPSD, NCOA3, NF1, NHLRC4, NISCH, NKAIN1, NKX2-2, NOB1, NOD1, NPL, NPM1, NQO1, NRBP2, NSD1, NT5DC2, NTN5, OAZ1, OCA2, OGFOD3, OPLAH, OR8A1, OR8B12, OSBPL1A, OSBPL7, PANX3, PARP10, PCNX3, PCSK9, PDAP1, PDE4A, PDK2, PEF1, PELP1, PFKFB3, PFKFB4, PFKP, PHAX, PHTF1, PIGQ, PITRM1, PLA2G4A, PLEC, PLEKHA7, PLEKHG6, PLEKHJ1, POGK, PPIL2, PPP1R3B, PPP1R9B, PRICKLE2, PRM1, PRR35, PRR5L, PSAT1, PTCD1, PTHLH, PTPN2, PUF60, QTRT1, RAB18, RAB40C, RAD21, RAD50, RANGAP1, RAP1A, RAPH1, RASIP1, RAVER1, RBM17, RBM4, RBM4B, RBM6, REEP3, RFLNA, RGS8, RHBDL1, RHOT2, RILPL2, RIMBP3B, RIMBP3C, RIN3, RIOK3, RIPK1, RMI2, RPGRIP1L, RPL13, RPL18, RPL28, RPL31, RSBN1, RSPO2, RUNX2, RUNX3, RWDD2B, SACK1C, SACK1E, SAMD14, SAPCD1, SBNO1, SCAMP2, SCNN1A, SCRIB, SCUBE1, SCYL1, SDF2L1, SEH1L, SEMA3G, SF3A2, SFRP1, SGCA, SH2B3, SH3BP2, SHE, SHISA7, SIPA1, SKIC2, SLBP, SLC22A5, SLC26A4, SLC26A6, SLC30A8, SLC35D4, SLC40A1, SLC44A2, SLC6A9, SMAD3, SMAD6, SMO, SMTNL2, SNRNP40, SPACA4, SPATA2L, SPATA33, SPATC1, SPHK2, SPMIP10, SPOCK2, SPTBN2, SRBD1, SRCIN1, SREK1IP1, SRM, SRP14, SSBP4, SSTR3, STAB1, STAT1, STAT4, STUB1, SUPT3H, TACC3, TADA1, TAPBPL, TARDBP, TARS2, TAS1R2, TBC1D8, TBKBP1, TBX2, TBX21, TBX4, TDRD10, TFAP2C, TGFA, TGFB1, TGM2, TLNRD1, TMEM129, TMEM150B, TMEM190, TMEM238, TMEM51, TMEM61, TMEM87B, TMEM89, TMEM91, TMIGD3, TMPRSS6, TNC, TNFRSF11B, TNFRSF1A, TNFSF11, TNIP2, TNNC1, TOMM7, TOP6BL, TRIM45, TSEN2, TSFM, TSGA13, TSKU, TSPAN17, TSPAN33, TTLL12, TTLL2, TUBB2A, TXNDC2, TYK2, UBE2L3, UBE2S, UBXN4, UCN2, UIMC1, ULK3, UNC5A, UNC93A, UPF1, UQCC1, UQCC5, UQCRC1, UQCRFS1, USP16, UTS2R, UVRAG, VAMP1, VAPA, VPS9D1, VTCN1, WDR24, WDR75, WDR90, WFIKKN1, WIPF3, WSCD2, WWP2, YDJC, YKT6, ZBED8L, ZC3H12C, ZC3H7B, ZCCHC14, ZCCHC17, ZCCHC4, ZEB1, ZFP36L1, ZFP62, ZGLP1, ZKSCAN5, ZNF276, ZNF345, ZNF346, ZNF394, ZNF608, ZNF655, ZNF664, ZNF664-RFLNA, ZNF704, ZNF770, ZNF789, ZNF790, ZNF850, ZNRD2

Column: 41467_2021_24345_MOESM4_ESM.xlsx-NOT_MODULAR_GENES_DISEASE_LOCI-Gene
Caption: issue, we focused on the most common musculoskeletal diseases in the world, those affecting joints**1**  Supplementary Data 1
Genes (83): ADO, ADPRH, ATP8A2, BCAP29, BMP2K, BTNL3, C1QL3, CD80, CHADL, CHRM2, COG5, DHX9, DUS4L, EDEM1, FAM209A, FILIP1, GABPB1, GLT8D1, GNL3, HLA-DQA1, HLA-DRB5, IL15RA, IMPACT, ITIH1, ITIH3, ITIH4, IZUMO2, KCNIP4, KCTD17, KLF17, L3MBTL2, LEPR, LEPROT, MAP3K9, MAPT, MINAR1, MS4A14, MS4A4A, MS4A5, MS4A6E, MS4A7, MTMR6, MUSTN1, MYH14, NDST4, NEK4, NUP58, OR11L1, OR14A16, OR1C1, OR6F1, OR8B8, PAQR3, PBRM1, PCNX1, PDE4D, PLA1A, POGLUT1, PTER, PTGS2, PTPRG, RNF32, RTF2, SENP6, SIPA1L1, SLC36A4, SLC39A8, SOX6, SP4, SPCS1, STOX1, TBX3, THSD7B, TIMMDC1, TMEM132C, TMEM39A, TRIM32, TRIM58, TUT7, USP8, ZC3H11B, ZNF568, ZNF829

Column: 41467_2021_24345_MOESM4_ESM.xlsx-MODULAR_GENES_RECURRENT_DISEASE-Gene
Caption: issue, we focused on the most common musculoskeletal diseases in the world, those affecting joints**1**  Supplementary Data 1
Genes (59): AMBP, B9D2, BCKDHA, C20orf173, CAVIN2, CCDC97, CDK2AP1, CEP250, COL27A1, EIF6, EPPK1, EQTN, EXOSC5, FAM53A, FGF18, GDF5, GLIS3, GRINA, H1-2, H1-4, H1-6, H2AC4, H2AC6, H2AC7, H2AC8, H2BC3, H2BC5, H3C2, H3C3, H3C4, H4C2, H4C3, H4C4, H4C5, HFE, HNRNPUL1, JPH3, KIF12, MMP24-AS1-EDEM2, MMP24OS, MPHOSPH9, MTRFR, NACA2, NPM1, PARP10, PFKP, PITRM1, PLEC, PPP1R3B, RANGAP1, SACK1C, SLBP, TACC3, TGFA, TGFB1, TMEM129, TMEM91, UQCC1, ZC3H7B

Column: 41467_2021_24345_MOESM4_ESM.xlsx-NOTMOD_GENES_RECURRENT_DISEASE-Gene
Caption: issue, we focused on the most common musculoskeletal diseases in the world, those affecting joints**1**  Supplementary Data 1
Genes (13): CHADL, GLT8D1, GNL3, ITIH1, L3MBTL2, MAPT, NEK4, PBRM1, SPCS1, THSD7B, TRIM32, USP8, ZC3H11B
